Source: Rummagene, which extracts columns of genes from supplementary tables. Genes are given as human symbols even where the study used another organism, and not in the table's order.

Genes (41): AK2, ASH1L, BCKDHB, BMP2K, BUB1, CCNA2, CCNE2, CDC50A, CNOT9, COPB1, DDX18, DDX24, DDX6, DNAJA2, EIF2A, GCSH, GFPT1, HCCS, HDAC3, HSPA13, ITSN2, MSH3, MYB, NIP7, PA2G4, PCNA, PIGM, PLS3, PMPCB, POLR1B, RANBP2, RHOA, RPL21, SETD2, SPAST, SYNJ1, TIMM8A, TXNL1, VAMP4, XPOT, YME1L1
Column: supp_055871.116_Supplemental_Table_S5.xlsx-tab2_FBF_and_yeast_PUF_shared-Human_ortholog_Ensembl_IDs; supp_055871.116_Supplemental_Table_S5.xlsx-tab4_FBF_yeast_human_shared-Human_ortholog_Ensembl_IDs
Caption: Supplemental Material

Genes (156): ABCC5, ACTL6A, ADCK2, AGPAT5, AK2, AMMECR1L, ANAPC10, APEX1, ARL8A, ASCC3, ASF1A, ASH1L, ATM, ATP13A3, ATP2A1, ATP5MC3, ATR, BCKDHB, BLTP1, BMP2K, BUB1, CALM1, CANX, CCNA2, CCNE2, CCNT2, CDC25A, CDC50A, CDK2, CHEK1, CHM, CHMP4C, CKAP5, CNOT9, COPB1, CPSF2, CSTF2, CTDSP1, CUL3, CUL5, DDX18, DDX24, DDX59, DDX6, DNAH11, DNAJA2, DNPEP, DOCK2, DOP1A, EEF1AKMT2, EIF2A, EIF4E, ELAVL1, ENTPD7, EPC1, ERCC3, ERCC4, FBXW11, GCSH, GFPT1, GINS1, H3-3B, HCCS, HDAC3, HNRNPK, HSPA13, IMPA1, ITSN2, KATNAL1, LEPROTL1, LIG4, LSM1, LSM5, MACROH2A2, MAP4K3, MAPK1, METTL8, MSH2, MSH3, MYB, MYO1E, NARS1, NCAPD2, NDC80, NIP7, NOLC1, NUP98, OSGEPL1, PA2G4, PCF11, PCNA, PCSK5, PDCL, PDXK, PGAP1, PHACTR3, PHF8, PIGM, PLS3, PMPCB, POLH, POLQ, POLR1B, POLR2B, PRKD3, PRPF18, PSMA3, PTCHD1, PTPN6, PYGL, RAB21, RAD54B, RANBP2, RAP2C, REV1, RHOA, RIOK2, RNMT, ROCK1, RPL21, SEC24D, SEC31A, SENP6, SERINC1, SETD2, SLC2A13, SMC3, SMC6, SNRPB2, SNRPD3, SPAST, SPCS3, SSB, STK24, STX12, SUGT1, SYNJ1, TCEA1, TIMM8A, TOP2A, TRAPPC6B, TUSC3, TXNL1, UBR2, UCHL1, USP14, VAMP4, VPS29, WDHD1, WIPI2, WRN, XPOT, XRN1, YME1L1, ZDHHC5, ZFYVE16
Column: supp_055871.116_Supplemental_Table_S5.xlsx-tab3_FBF_and_PUM2_shared-Human_ortholog_Ensembl_IDs
Caption: Supplemental Material

Genes (157): ABCC5, ACTL6A, ADCK2, AGPAT5, AK2, AMMECR1L, ANAPC10, APEX1, ARL8A, ASCC3, ASF1A, ASH1L, ATM, ATP13A3, ATP2A1, ATP5MC3, ATR, BCKDHB, BLTP1, BMP2K, BUB1, CALM1, CANX, CCNA2, CCNE2, CCNT2, CDC25A, CDC50A, CDK2, CHEK1, CHM, CHMP4C, CKAP5, CNOT9, COPB1, CPSF2, CSTF2, CTDSP1, CUL3, CUL5, DDX18, DDX24, DDX59, DDX6, DNAH11, DNAJA2, DNPEP, DOCK2, DOP1A, EEF1AKMT2, EIF2A, EIF4E, ELAVL1, ENTPD7, EPC1, ERCC3, ERCC4, FBXW11, GCSH, GFPT1, GINS1, H3-3B, HCCS, HDAC3, HNRNPK, HSPA13, IMPA1, ITSN2, KATNAL1, KIFC1, LEPROTL1, LIG4, LSM1, LSM5, MACROH2A2, MAP4K3, MAPK1, METTL8, MSH2, MSH3, MYB, MYO1E, NARS1, NCAPD2, NDC80, NIP7, NOLC1, NUP98, OSGEPL1, PA2G4, PCF11, PCNA, PCSK5, PDCL, PDXK, PGAP1, PHACTR3, PHF8, PIGM, PLS3, PMPCB, POLH, POLQ, POLR1B, POLR2B, PRKD3, PRPF18, PSMA3, PTCHD1, PTPN6, PYGL, RAB21, RAD54B, RANBP2, RAP2C, REV1, RHOA, RIOK2, RNMT, ROCK1, RPL21, SEC24D, SEC31A, SENP6, SERINC1, SETD2, SLC2A13, SMC3, SMC6, SNRPB2, SNRPD3, SPAST, SPCS3, SSB, STK24, STX12, SUGT1, SYNJ1, TCEA1, TIMM8A, TOP2A, TRAPPC6B, TUSC3, TXNL1, UBR2, UCHL1, USP14, VAMP4, VPS29, WDHD1, WIPI2, WRN, XPOT, XRN1, YME1L1, ZDHHC5, ZFYVE16
Column: supp_055871.116_Supplemental_Table_S5.xlsx-tab3_FBF_and_PUM2_shared-PUM2_target_HGNC_symbol
Caption: Supplemental Material

Genes (338): AARS1, AARS2, ABCB6, ABCB7, ABCD3, ABCD4, ACAA2, ACAT1, ADCK2, ADSL, AGPAT5, AK2, ALG14, ANAPC10, ANAPC11, ANAPC2, APEX1, ARIH1, ARIH2, ARL2, ARPC2, ASCC3, ATG5, ATG7, ATM, ATP13A1, ATR, ATRX, BAZ1A, BCKDHB, BECN1, BLM, BLTP2, BRF1, BUB1, BYSL, CCNB3, CDC16, CDC27, CDC42, CDC73, CDIPT, CDK1, CDK5, CDK7, CDK9, CHEK1, CHEK2, CHMP2A, CHMP5, CHMP6, CHTF18, CIAO2B, CKAP5, CLN3, CNOT1, CNOT2, CNOT9, COPB1, COQ2, COQ4, CPSF2, CPT2, CS, CSE1L, CTNS, CUL3, CUL5, DBT, DCPH1, DCTD, DCTN1, DDB1, DDX1, DDX18, DDX24, DDX27, DDX4, DDX6, DMGDH, DNA2, DNAJA2, DNPEP, DOHH, DPAGT1, DPH6, DTYMK, DUS1L, DYNC1H1, DYNC2H1, EDEM1, EDEM2, EDF1, EEF1AKMT2, EIF2A, EIF2AK4, EIF2D, EIF4E2, ELOF1, ELP3, ENPP6, EPRS1, ERCC3, ERCC4, ERCC5, ESPL1, ETF1, FAAH2, FARS2, FEN1, FZR1, GALE, GBE1, GCSH, GINS1, GMPPB, GMPS, GNL2, GOSR1, GPI, GPX4, GRTP1, GTF2A2, GTF2F2, GTF2H1, GTPBP10, HCCS, HELQ, HNRNPK, HSPA13, IER3IP1, IGHMBP2, INPP5F, IST1, KAT5, KAT8, KIF15, KIFC3, KIN, KLHDC3, LAS1L, LDHD, LIG1, LIG4, LIPT1, LRRC47, LSM1, LSM5, LSM7, LUC7L3, MAPK7, MCM3, MDN1, MED7, METTL1, METTL6, MGMT, MIPEP, MLST8, MPPE1, MRTO4, MSH2, MSH4, MSH5, MSH6, MTG2, MTIF2, MYG1, NAE1, NARS1, NARS2, NCAPD2, NDC80, NEK10, NFU1, NFYA, NIP7, NIPBL, NIT1, NLE1, NMNAT2, NOC2L, NOLC1, NPRL2, NSA2, NUP98, ORC1, OSBPL9, OSGEP, OSGEPL1, PA2G4, PAN2, PAN3, PCF11, PCNA, PDE12, PDE2A, PDXK, PEPD, PGAP1, PGAP3, PGLS, PHB2, PHF5A, PIF1, PIGB, PIGK, PIGM, PIGS, PIGU, PIK3R4, PKMYT1, PNKP, POLD1, POLE, POLH, POLQ, POLR1B, POLR1D, POLR1H, POLR2A, POLR2B, POLR2C, POLR2G, POLR2I, POLR3A, POLR3B, PPCDC, PPIL4, PPP4C, PPP5C, PRIM1, PRKCSH, PRPF18, PRPF4, PSMA3, PSMC1, PSMD11, PUS1, QKI, RAB21, RAD50, RAD54L, RAD54L2, RAE1, RBBP6, RBX1, RCC1, RECQL, RECQL5, RER1, REV1, RFC4, RICTOR, RIOK2, RNF7, RNGTT, RNMT, RPA1, RPL37, RPL7A, RTF1, RUVBL1, SDE2, SEC13, SETBP1, SFT2D3, SGPL1, SLC25A1, SLC25A42, SLC25A44, SLC2A13, SLC30A10, SLC30A4, SLC30A6, SLC35B2, SLC35B3, SMARCAL1, SMC3, SMC4, SMC6, SMPD2, SNRPD3, SNU13, SPAST, SPCS3, SSB, SSRP1, SUCLA2, SUCLG2, SUGT1, SUMO1, SUPT4H1, TAF10, TCEANC, TDP1, TGS1, THADA, TM9SF2, TM9SF4, TMBIM4, TMEM115, TPK1, TRAP1, TRAPPC5, TREH, TRIT1, TRMT44, TRMT61A, TTF2, TXNL1, UFD1, USP14, VAC14, VAMP5, VAMP8, VPS11, VPS13D, VPS29, VPS33A, VPS33B, VPS39, VPS53, WDHD1, WDR48, WDR82, WRN, XPC, XPNPEP3, XPOT, XRN1, XRN2, YARS1, YJU2, YME1L1, ZDHHC6, ZNF622, ZNFX1
Column: supp_055871.116_Supplemental_Table_S5.xlsx-tab5_FBF_trgts_with_hum_ortho-Ensembl_Compara
Caption: Supplemental Material

Genes (352): AARS1, ABCB6, ABCB7, ABCD3, ABCD4, ABCG2, ACAA2, ACAT1, ACTN1, ADCK2, ADSL, AFG3L2, AGPAT5, AK2, ALG14, ANAPC10, ANAPC2, APEX1, ARIH1, ARIH2, ARL2, ARPC2, ASCC3, ATG5, ATG7, ATP13A1, BAZ1A, BCKDHB, BECN1, BLM, BLTP1, BLTP2, BRF1, BYSL, CDC16, CDC25B, CDC27, CDC42, CDC6, CDC73, CDIPT, CDK1, CDK5, CDK7, CDK9, CHEK1, CHEK2, CHMP2A, CHMP5, CHMP6, CHTF18, CIAO2B, CKAP5, CKS2, CLN3, CNDP2, CNOT1, CNOT2, CNOT9, COPB1, COQ2, COQ4, CPSF2, CPT2, CS, CSE1L, CTNS, CUL3, CUL5, DBT, DCPH1, DCTD, DCTN1, DDB1, DDX1, DDX18, DDX23, DDX24, DDX27, DDX6, DMGDH, DNA2, DNAJA2, DNPEP, DOHH, DPAGT1, DPH6, DTYMK, DUS1L, DUSP12, DYNC1H1, EDEM1, EDEM2, EDF1, EEF1AKMT2, EIF2A, EIF2AK4, EIF2D, EIF4E2, ELOC, ELOF1, ELP3, EPRS1, ERCC3, ERCC4, ERCC5, ETF1, FAAH2, FARS2, FEN1, FRYL, FZR1, GAK, GCSH, GDI2, GINS1, GMPPB, GMPS, GNL2, GNL3L, GOSR1, GPI, GPX4, GRTP1, GTF2A2, GTF2F2, GTF2H1, GTPBP10, HCCS, HDAC10, HDAC6, HELQ, HNRNPK, HSPA13, IER3IP1, ING3, INPP5F, IST1, ITSN1, KAT5, KAT7, KAT8, KIF15, KIF4A, KIFC3, KIN, KLHDC3, LDHD, LIG1, LIG4, LIPT1, LRRC47, LSM1, LSM5, LSM7, LUC7L3, MCM3, MDN1, MED7, METTL1, METTL6, MIPEP, MLST8, MOGAT2, MPPE1, MRTO4, MSH2, MSH4, MSH6, MTG2, MTIF2, MYG1, NAE1, NARS1, NARS2, NCAPD2, NDC80, NEK10, NFU1, NFYA, NIP7, NIPBL, NIT1, NLE1, NOC2L, NOLC1, NPRL2, NSA2, NUP62, NUP98, ORC1, OSBPL9, OSGEP, OSGEPL1, PA2G4, PAN2, PAN3, PCF11, PCNA, PDE12, PDE2A, PDXK, PEPD, PGAP1, PGAP3, PGLS, PHB2, PHF5A, PIF1, PIGB, PIGK, PIGM, PIGS, PIGU, PIK3R4, PKMYT1, PLK1, PMS2, PNKP, POLD1, POLE, POLH, POLQ, POLR1B, POLR2A, POLR2B, POLR2C, POLR2G, POLR2I, POLR3A, POLR3B, PPCDC, PPIG, PPIL4, PPM1F, PPP4C, PPP5C, PPWD1, PRIM1, PRKCSH, PRPF18, PRPF4, PSMA3, PSMC1, PSMD11, PUS1, QKI, RAB21, RAD50, RAD51, RAD54L, RAD54L2, RAE1, RBBP6, RBX1, RCC1, RECQL, RECQL5, RER1, REV1, RFC4, RHOA, RICTOR, RIOK2, RNF7, RNGTT, RNMT, RPA1, RPL27, RPL36AL, RPL37, RPL7A, RRN3, RTF1, RUVBL1, SDE2, SEC13, SETD2, SFT2D3, SGPL1, SLC25A1, SLC25A42, SLC25A44, SLC2A13, SLC30A5, SLC30A6, SLC35B2, SLC35B3, SMARCAL1, SMC3, SMC4, SMC6, SMPD2, SNRNP200, SNRPA, SNRPB2, SNRPD3, SNU13, SPAST, SPCS3, SSB, SSRP1, SUCLA2, SUCLG2, SUGT1, SUMO1, SUPT4H1, TDP1, TGS1, THADA, TM9SF2, TM9SF4, TMBIM4, TMEM115, TPK1, TPT1, TRAP1, TRAPPC5, TREH, TRIT1, TRMT44, TRMT61A, TTF2, TXNL1, UBE2D4, UFD1, USP14, USP6, VAC14, VAMP4, VAMP8, VPS11, VPS13D, VPS29, VPS39, VPS53, WDHD1, WDR48, WDR82, WRN, XPC, XPNPEP1, XPNPEP3, XPOT, XRN1, XRN2, YJU2, YME1L1, ZDHHC6, ZFP36, ZNF622, ZNFX1
Column: supp_055871.116_Supplemental_Table_S5.xlsx-tab5_FBF_trgts_with_hum_ortho-InParanoid
Caption: Supplemental Material

Genes (365): ABCB6, ABCB7, ABCC1, ABCC3, ABCC4, ABCC5, ABCD2, ABCD3, ABCD4, ABCG1, ABCG4, ABHD17C, ACAP2, ACAT1, ACSL4, ACSL5, ADCK2, AFG3L2, AGPAT5, AHSA1, AK2, AKT1, AMMECR1, ANAPC10, AP1B1, AP1S2, APEX1, ARFGEF1, ARIH1, ARIH2, ARL2, ARL5A, ARL8A, ARPC2, ASF1A, ATG4A, ATG4D, ATG5, ATG7, ATM, ATP10D, ATP13A1, ATP2A1, ATP2C1, ATP5MC1, ATP6V0A1, ATP8A1, ATP8B2, AURKA, BCKDHB, BECN1, BLTP1, BLTP2, BRF1, BTF3L4, BYSL, CANX, CCNE1, CCNT1, CCT6A, CDC42BPA, CDC6, CDC73, CDIPT, CDK1, CDK17, CDK5, CDK8, CDK9, CHEK1, CHEK2, CHML, CHMP4B, CHMP5, CHTF18, CIAO2B, CKAP5, CKS2, CLN3, CNDP2, CNOT1, CNOT7, COPB1, COQ2, COQ4, CPSF2, CPT2, CS, CSNK1A1, CSNK1E, CTDSPL, CTNS, CUL3, CUL5, DBT, DCPH1, DCTN1, DDX1, DDX23, DDX24, DDX27, DDX3Y, DDX4, DMGDH, DNA2, DNAJA1, DNAJA2, DOCK1, DOP1A, DPAGT1, DPH6, DTYMK, DUS1L, DUT, DYNC1H1, DYNC2H1, EDEM2, EDF1, EEF1AKMT2, EIF2A, EIF4E, ELAVL1, ELOF1, ELP3, ENPP1, ENPP4, ENPP6, ENTPD4, EPC2, EPS15L1, ERCC3, FAAH2, FAIM2, FBL, FBXW11, FEN1, FKBP4, FRYL, FURIN, FZR1, GALE, GBE1, GCSH, GFPT2, GINS1, GMPPB, GMPS, GNL2, GNL3L, GPI, GPX4, GPX7, GTF2A2, GTF2F2, GTF2H1, GTPBP10, H3-3A, H3C14, HDAC1, HDAC2, HELQ, HNRNPK, HSPA13, IMPA1, ING3, INPP5B, INPP5F, IP6K1, IQSEC1, IST1, ITSN1, KAT5, KAT8, KDELR1, KIF15, KIF2A, KIF4A, KIN, KLHDC3, KYAT3, LCP1, LDHD, LEPROTL1, LIG1, LRRC47, LSM1, LSM5, LSM7, LUC7L3, MAP4K3, MAPK1, MARK1, METTL1, METTL2B, METTL6, MIPEP, MOGAT1, MPPE1, MRTO4, MSH4, MSH6, MTG2, MTIF2, MYG1, MYO1D, MYO1E, NCAPD2, NDC80, NFU1, NIP7, NLE1, NMNAT3, NMT2, NOC2L, NOLC1, NPRL2, NSA2, OSBPL9, OSGEP, OSGEPL1, PCSK5, PDCL, PDXK, PEPD, PHACTR3, PHF5A, PIF1, PIGM, PIGU, PLD1, PLK1, PMPCB, PMS2, PNKP, POLD1, POLE, POLH, POLR1B, POLR2A, POLR2B, POLR2C, POLR2G, POLR2I, POLR3A, POLR3B, PPCDC, PPIG, PPIL4, PPM1F, PPP2R5D, PPP2R5E, PPP4C, PPP5C, PPWD1, PRIM1, PRKAA2, PRKCI, PRKCSH, PRKD3, PRPF18, PRPF4, PSMA3, PSMC1, PTPN11, PUS1, PYGM, QKI, RAB21, RAB5A, RAD51, RAD54L, RAP2A, RECQL, RECQL5, RER1, RHOC, RNF7, RNGTT, RNMT, ROCK2, RPL21, RPL27, RPL36AL, RPL37, RPS10, RPS2, RPS6KB1, RRAGB, RRN3, RTF1, RUVBL1, SDE2, SEC13, SEC24C, SEPTIN11, SEPTIN7, SERINC1, SGK1, SGPL1, SLC12A2, SLC25A12, SLC25A42, SLC25A44, SLC2A13, SLC30A1, SLC30A5, SLC30A6, SLC35B2, SLC35B3, SMAP1, SMARCA1, SMC3, SMC6, SMPD2, SNRPA, SNRPB2, SNRPD3, SNU13, SPAST, SPCS3, SSB, SSRP1, STAG2, STK25, SUGT1, SUPT4H1, SYNJ1, TBP, TCEA1, TDP1, TM9SF2, TM9SF4, TMBIM4, TMEM115, TOP2A, TPK1, TRAP1, TRAPPC5, TRAPPC6B, TRIT1, TRMT61A, TUBB2B, TUBB4B, TUSC3, TXNL1, UBE2D2, UFD1, UQCRC1, USP14, USP32, VAC14, VAMP3, VPS13D, VPS29, VPS33B, VPS39, WDHD1, WIPI2, WRN, XPNPEP1, XPOT, XRN1, XRN2, ZDHHC6, ZNF622
Column: supp_055871.116_Supplemental_Table_S5.xlsx-tab5_FBF_trgts_with_hum_ortho-Homologene
Caption: Supplemental Material

Genes (292): ADCK2, ADSL, AGPAT5, AK2, ALG13, ALG14, ANAPC10, ANAPC2, ARIH1, ARIH2, ARL2, ARPC2, ASH1L, ATG5, ATG7, ATM, ATP13A1, ATR, ATRX, BAZ1A, BCKDHB, BECN1, BLTP1, BLTP2, BRF1, BYSL, CCNE1, CDC16, CDC27, CDC50A, CDC73, CDIPT, CDK7, CDK9, CHEK1, CHEK2, CHMP2A, CHMP5, CHMP6, CHTF18, CIAO2B, CIAO3, CKAP5, CLN3, CNOT1, CNOT2, CNOT9, COPB1, COQ2, COQ4, CPSF2, CPT2, CS, CSE1L, CTNS, CUL3, CUL5, DBT, DCPH1, DCTD, DCTN1, DDB1, DDX1, DDX18, DDX23, DDX24, DDX27, DDX6, DNA2, DNPEP, DOHH, DPAGT1, DPH6, DTYMK, DUS1L, DUSP12, DUT, EDF1, EEF1AKMT2, EIF2A, EIF2AK4, EIF2D, EIF4E2, ELOC, ELOF1, ELP3, ENPP4, ENPP6, EPRS1, ERCC3, ERCC4, ERCC5, ETF1, FAAH2, FARS2, FBL, FEN1, FOXO3, FZR1, GALE, GBE1, GCSH, GINS1, GMPPB, GMPS, GNL2, GOSR1, GPI, GTF2A2, GTF2F2, GTF2H1, HCCS, HNRNPK, HSPA13, IER3IP1, ING3, INPP5F, IST1, KIF15, KIN, KLHDC3, LDHD, LIG1, LIG4, LIPT1, LRRC47, LSM1, LSM5, LSM7, LUC7L3, MARCHF2, MCM3, MDN1, MED7, METTL1, MGMT, MIPEP, MLST8, MPPE1, MRTO4, MSH2, MSH4, MTIF2, MYG1, NAE1, NCAPD2, NDC80, NEK10, NFU1, NFYA, NIP7, NIPBL, NLE1, NOC2L, NOLC1, NPRL2, NSA2, NUP98, OSBPL9, PA2G4, PAN2, PAN3, PCF11, PCNA, PDCL, PDE12, PDE2A, PDXK, PGAP3, PGLS, PHB2, PHF5A, PIF1, PIGB, PIGK, PIGM, PIGU, PIK3R4, PKMYT1, PMS2, PNKP, POLD1, POLE, POLH, POLR1B, POLR1D, POLR2C, POLR2G, POLR2I, PPCDC, PPIL4, PPM1E, PPP4C, PPP5C, PPWD1, PRIM1, PRKCSH, PRPF18, PRPF4, PSMA3, PSMC1, PSMD11, PTCHD3, PUS1, QKI, RAB21, RAD50, RAD54L2, RAE1, RBBP6, RBX1, RCC1, RECQL5, REPS2, RER1, REV1, RFC4, RICTOR, RIOK2, RNF7, RNGTT, RNMT, RPA1, RPL21, RPL27, RPL37, RPL7A, RPS2, RTF1, RUVBL1, SDE2, SEC13, SEPTIN7, SETD2, SETMAR, SFT2D3, SGPL1, SLC25A1, SLC25A44, SLC30A6, SLC35B2, SLC35B3, SMC3, SMC4, SMC6, SMPD2, SNAPC4, SNRPD3, SNU13, SPCS3, SSB, SSRP1, SUGT1, SUPT4H1, TAF10, TDP1, TGS1, THADA, TMEM115, TONSL, TPK1, TPT1, TRAP1, TRAPPC5, TRAPPC6B, TREH, TRIT1, TRMT44, TRNAU1AP, TXNL1, UCHL1, UFD1, USP14, USP6NL, VAC14, VPS11, VPS13D, VPS29, VPS39, VPS53, WDHD1, WDR48, WDR82, XPC, XPNPEP1, XPOT, YARS1, YJU2, ZDHHC6, ZFP36L2, ZNF622, ZNFX1
Column: supp_055871.116_Supplemental_Table_S5.xlsx-tab5_FBF_trgts_with_hum_ortho-OrthoMCL
Caption: Supplemental Material

Paper: PMC4911911
